Paper: PMC12721125 (part 49 of 164)
Source: Rummagene, which extracts columns of genes from supplementary tables. Genes are given as human symbols even where the study used another organism, and not in the table's order.

Column: peerj-13-20467-s006.xlsx-c5_go_v2023_2_Hs_symbols-Unnamed_118
Genes (1324): SAV1, FFAR3, PODXL, CAMK2D, SCN1A, CD22, IL4, SESN2, KRTAP15-1, LILRB4, GOLGA4, PLA2G5, LZTS3, INS, USP13, ESRP2, TNIP1, CALY, CA2, MTPN, CHL1, NR1H4, HAS2, GALNT3, EIF3A, PKIG, IL4R, ENG, CADM1, SLC6A14, MFN2, HERPUD1, DNAAF6, CD44, HNRNPAB, IFNG, PRDX4, SLC26A6, RNF135, RSPH4A, SEMA3B, TNNI1, KRTAP6-1, SND1, EWSR1, GYG2, PRKG1, LMAN2, ATP1B1, DLG2, FXR1, DXO, SEMA4F, RHOT1, DOK6, WNT9B, IL27RA, SCIMP, MYH11, GIPR, MTIF2, SHB, PRKAR1A, METTL18, FTCD, HOGA1, TRPV4, ARHGDIB, GALNTL6, NUSAP1, STAT3, DDIT4, EDNRB, OR14L1, KCNJ18, INO80D, SRF, NECTIN2, ARLN, FOXC1, SMARCE1, TNFSF4, RBP1, PDCD1LG2, RAP1A, FURIN, DOT1L, LRIT3, GUCY2F, IL6, EBPL, DEFB104B, DDX28, TNFRSF19, TMOD4, SALL1, MSR1, SLC38A7, SH2D3C, UCN, CD47, DUSP4, AVP, CIITA, NOVA2, GLIPR1, CXCL17, B4GALT6, EPPK1, MLH1, UVRAG, IFNA4, PPARG, BCL2L13, IRF7, GAS6, PCLAF, CAMSAP1, MMUT, SPG11, PTBP2, COL15A1, RAB13, SENP2, DELE1, VTI1A, AZU1, BRD9, CITED2, SOCS4, TICRR, WDR77, ZFYVE26, PFKL, SLC1A4, DUSP21, CSNK2A1, NFYB, ORC3, SIAH2, HMOX1, SERPINB9, FGD5, DEGS2, DYRK2, SLC3A1, TMEM14B, CXADR, TAF11L3, BBC3, POLE2, KCNE5, CWF19L2, LYN, ZMYND8, FKBP1B, SGK2, MBOAT1, GPLD1, BMPR1A, SDHD, NAT2, WRNIP1, TCF21, DBI, PDGFD, USP14, KCNJ2, CPN1, PDPK1, SLC4A8, TEKT2, NGF, MBD5, WNT3, CD80, YIPF6, HUS1, EMP2, ATP6V0A2, HLA-DQA1, SHANK2, EIF2AK4, CLSTN1, PIKFYVE, CD36, SLC9A1, NODAL, PDE5A, SERPINB3, TFAP4, EMSY, USH1G, NAPRT, RIPK1, ERBB2, CD200R1, XRCC1, ATP8A2, DCDC2, CAPN3, HLA-DRA, SCIN, KDM5C, TUFM, CCR6, FGF13, SCN2B, CXCL9, VMA12, SUPT4H1, SNAI1, USP1, EDN1, GRAMD1B, CXCL6, AURKA, SLC11A1, RFNG, CRYBA2, SIX2, TNFSF11, RS1, MAPK3, COX5A, FOS, FFAR2, CYTH2, CLCF1, SLC8A3, IL23R, C10orf90, PTGIS, MYO7A, EPS8L2, ATP6V0C, POFUT2, KITLG, FLOT1, CABS1, MREG, SETDB1, ATP2B1, LOX, DTNBP1, PCK1, TP63, PKDCC, CCNY, E2F1, GPER1, WNT16, SLC47A2, EPB41, CRHR1, NMB, CDK5, SLC41A3, SDCBP, NONO, CFHR1, NLGN1, BIN2, DAPK2, RUNX2, COL5A2, BHLHE40, MSI2, SLC12A3, LZTFL1, DSN1, RPGRIP1L, CRIPTO, TGFB2, F2R, CYP2C18, FOSL1, GAN, VPS4B, SKI, FYB1, CDK13, C15orf62, CTSH, LSM10, KNDC1, CSPG5, CSK, MAPRE3, PLIN5, RBMS3, EIF4G2, TOB1, OR2AG2, LFNG, ARHGEF15, MZF1, SHOX2, UGT1A7, RNF185, PPIE, NOLC1, BAIAP2L1, PLK4, GIT1, USP7, LMAN1, GNA14, EPHB2, RPL26, ZWILCH, OVCH2, ARL11, NOS3, LGR4, RCC1, SMAD3, NACC2, BMPER, HLX, CCL26, SERPINA1, GCLC, ECPAS, LMBR1L, PGS1, CALM2, TGFBR1, PHKG2, CENPW, PARP1, UFD1, IL2RA, CHMP4B, IL5RA, ASCL1, ERBB4, MADCAM1, LEMD2, HLA-F, OLFM1, CETP, ARFGEF2, MEIOC, ECE1, ZNF827, COL11A1, RAB5B, PINK1, MET, NPL, FAM162A, SEMA4G, DUSP19, OPHN1, FYN, GSDME, ZCCHC17, MAP3K11, KCNIP3, NTRK2, ZBTB7B, DEFA5, MTHFR, BHLHE41, FOXE3, MPG, ARNT, PRMT3, B3GNT9, ARRDC3, MARF1, CAMSAP3, STIMATE, SLC2A7, KIFC2, MGST1, HEXB, ASXL1, IL18R1, BOLL, F13A1, ADCY8, CAV2, HYDIN, CTRC, BPIFA2, DLL1, FUT3, ATP6V1A, FRMPD2, ISG15, DAP, MED1, SERINC1, SIRPA, PAK1, CEACAM1, TANK, PLAU, PDCL3, SYNPO, PUS3, DYNC2H1, USP33, HDAC1, LEPROT, CHRNA7, DKK4, ITPR1, DLG1, CCL7, C14orf39, GAL, HTR3A, NOL3, ARPC2, PKD1L1, CLEC4D, FCGR2B, CACNA1D, FBL, KRT17, SP1, BAD, SEPTIN1, PAX6, BMPR2, SLITRK5, CYB5A, DMRT2, H2BC13, MLXIPL, ATP13A1, NTSR1, CCDC68, BCO1, FKBP8, PCNT, RARG, PDXP, MYADM, MAD2L2, GSTP1, BMPR1B, MSRB2, ERG28, CDKN3, TGFB1, CD2AP, CPQ, KIF11, BET1L, MAP2K4, PLCB1, MT-ND2, RGS6, CNTFR, NUF2, NT5C3A, WNK3, CLCNKB, RNASEK, MMD2, DEK, CAPN2, PNKP, SERPINF2, SMARCA4, FZD1, NEUROG1, XCL1, TRMU, CNOT9, CDC73, CENPA, CARD16, AGPAT5, PTGR1, IPCEF1, GFI1B, MKRN2, ATP6AP2, GPR119, CIB1, SUN2, GM2A, PROX1, SMO, ITGA8, CNR1, CFAP43, LTBR, BECN1, TRAF3IP2, TNFSF18, DNAH17, SULT1E1, CD24, ZBTB20, SLC30A5, NPC1L1, CDC27, PJVK, ATP6V1D, CHP1, NEK6, VWC2L, LPCAT4, FBXL4, DST, SASH1, STX8, DUSP10, CLCN5, VEGFA, KCNJ6, SEC13, SLC26A3, SCFD1, CYRIB, CAV3, TMPRSS11F, CHRNB2, STK11, KPTN, GLI2, PEG10, PTGS2, SYT6, KCNQ2, GPR37L1, SUPT6H, CHTOP, EID3, SELE, SFRP1, TNFAIP6, DRAXIN, PRCP, ID2, LEF1, PTN, PREX2, CLXN, HYAL3, MST1, GPR149, COL27A1, LIN28A, FOXP3, MYO10, FBLL1, CFP, CFHR5, CTSL, GABRE, SIRT6, TSPAN2, GREM1, ERCC1, CD40, CAPN10, TUT4, TIRAP, PKN1, UQCRC1, CBFA2T2, ILDR1, LPO, STXBP2, TP53, FOXO3, CMKLR1, CASP1, H2BC6, CEP97, ZFYVE1, DSEL, CGAS, HDAC8, RPE65, CHRNA5, CDK5R1, HSPA8, BRINP3, PNLIPRP3, ATXN10, TOGARAM1, JPH1, CTIF, DOK2, DNAJB1, KIF1C, RPA2, SELENOS, NCKAP1, POU4F1, PIWIL2, EZR, PCSK5, SREBF2, ATF2, GATA2, NDUFS6, MTREX, RPTOR, USP22, ORM1, MOAP1, RAG2, TAFA5, F2RL2, RPS14, RHOA, MSN, FER, TELO2, SAXO4, SLPI, HES1, MT-ND5, NLRP3, APEX1, SERPINF1, TBPL1, PSEN1, IKBKE, THBS1, LMO4, STRAP, FEV, PGLYRP1, GEN1, BAMBI, ELSPBP1, TGFBR2, CLIC1, DAG1, HNRNPF, CD200, SYT9, SLC4A1, SPINK2, PHB1, CHMP1A, MBD3, GATA3, PSMD14, NNAT, SOX4, APOA1, SEMA7A, ITGA1, MED21, TBCA, HFE, COPS5, EIF2B3, PLK1, UQCRH, BCL2, CTTN, LARP1, RABGEF1, KIT, CCDC85B, MSMO1, APOBEC1, TAOK1, DKK1, EDN3, IMPA2, EIF2S1, PDCD6, UPF3A, SLC25A27, SMAD2, GLUL, TAF11, BPIFA1, NCAPD2, GNLY, SMPD1, OR1L6, CDKL1, PREPL, NTMT1, SFRP2, PAFAH1B1, PER2, EGR1, SMAD4, RPL3L, IL23A, FTSJ1, OSM, CBLN1, RDX, PARVA, HLA-DPB1, NDUFA7, CEP131, GTF2H1, HIPK2, DERL3, IL2, FTH1, ZC3H12A, FBXW11, GRTP1, CYRIA, NPPC, IFNK, ADIPOQ, CLDN22, MAD1L1, MYOCD, SOS2, RAD54B, LIG4, RANGAP1, KCNC4, TNNC1, TREM2, RDH5, CCRL2, CASK, MED19, NRP2, APOBEC3D, NOTCH2NLA, CDH20, EHMT2, CREB1, SOD2, RAD51, ZFHX2, RAB11FIP2, DLG4, PTPRB, KPNB1, CYFIP1, DDX5, MPC1, PDE4B, HPCA, GRK4, COL4A5, BARHL2, HNRNPA2B1, WNT4, GRIN2B, DCXR, MYO1C, HADHB, IDO1, CCNA2, PWP1, EIF4A2, SLC6A9, GCG, TNFRSF13C, HES5, SCN7A, JUP, EPCAM, GEM, BRMS1L, SYCP3, IGLL5, HTRA2, CCL13, PYHIN1, MT1G, GPRC5B, PPME1, ENPP1, NOG, CD300A, HRAS, ARMC2, SREBF1, DOC2B, TFRC, ROBO1, CLPS, LPAR1, CAMK2A, NEURL2, NDUFB9, UQCRQ, PARK7, PBX2, PPP3CA, TRIAP1, B4GALNT2, TRIL, RMND1, ZBED6, SYK, VAMP7, BIRC3, TNC, MYOC, SOCS1, TLK2, RAB3D, SP100, MAPKAPK2, H3-3B, ATF6, NRG1, GABBR1, CCDC47, LETM1, HTR6, PRKCE, ATP6V1B2, CX3CR1, SUV39H1, BMP2, MYH1, HAVCR2, SLC4A3, CORO1C, POM121, PLTP, SLAMF6, MYOZ2, WDR48, OAZ1, CASR, EPS8, BCL9L, DLC1, CLIP3, SLC2A8, DROSHA, PRX, SNAPIN, MAP2K5, TOMM40, FRA10AC1, BMP1, CDK6, HCLS1, WIPF1, BIRC5, COL13A1, TMC1, SLC25A30, KCNJ13, GSN, VIL1, IL21, WDR45, MICA, DPF1, KCNQ3, GCDH, CCT7, SRI, RECQL5, SCARB1, RBM48, SPC24, DNASE1, GNAI3, RNF144B, CFL1, EHD4, SLC5A7, APOC1, MYB, PPP2CB, PTPRN2, BDKRB1, ZDHHC8, POU2AF1, BAX, TADA2B, MAPK1, VDR, SLC50A1, ZDHHC12, ARFIP1, KCNJ10, LST1, TCIRG1, FMR1, MANF, ASCC2, DMRTC1B, METAP1D, CCDC22, HEY2, POU4F2, F8, FGF9, PPIP5K2, PID1, SLN, CLTC, TIAM1, BCL7B, SLC10A7, GPN2, KNSTRN, FAM220A, CSTF3, KDM5B, LIPA, MCOLN2, CDK5RAP1, PCDHB15, TNFSF13, MTCH2, PPIA, COPS7A, LEP, CDH18, CUL5, SPTBN5, CELF2, CHCHD10, DNMT1, FGF2, ETFBKMT, EDEM3, HELLS, PGAP1, ATG5, BTRC, CSF1R, CRNN, PTPN1, FZD9, ATP2A1, GGA1, IL1B, EPHB3, COL6A6, STMP1, SIN3A, EDEM2, MRPL44, EDNRA, PTGR3, MAP1LC3B, UQCC3, EPO, IFNA6, TRIM15, GLP1R, IFNW1, CHRM3, DNAJC1, NPRL3, NOTCH2NLC, ATPSCKMT, PRDX1, LSS, ATP2A3, EIF3F, CTSZ, USP46, SULF2, CCDC51, GNAQ, ZFP36L1, MCTP1, SMCHD1, SLITRK1, ILK, NR4A1, SOX8, EHHADH, CNTNAP2, RNF31, SMC6, CASZ1, BHLHA15, RAC3, CLCN2, MAFB, ZFPM1, CCND1, TRAPPC5, GSKIP, NLN, C5AR1, NUPR1, C5, CDH1, CEMIP, ARFGEF1, KDELR3, THY1, FPR2, OR8U9, CHRNA6, PIK3C2A, DCAF12, PIK3C3, KCMF1, RBCK1, ODAD4, GNRHR, KCNV2, FOXO4, CLDN4, NOD1, INSIG2, KCNJ8, BMAL1, HSD3B7, STX3, PNPLA3, LAG3, FGA, G3BP2, MTMR3, CARD9, HSD17B10, SERPINB4, CACNG5, CDC42EP1, ATP6V0D2, RBMY1B, PYGB, INPP5F, SNX4, PTPDC1, MCM2, OCLN, EDEM1, DLST, CNOT6, KIF5B, GIT2, RAP2A, RANGRF, IKBKB, NFE2L2, ZYG11B, TFIP11, MMP14, FAH, JAG2, WDR5, SLC1A3, CYBB, ATP1A1, QARS1, ZMPSTE24, CCN2, C4BPB, NCSTN, STIM1, ETV5, SLC11A2, FOXO1, CASP2, ORC4, HMGA2, ATP1A3, KMT2A, SHH, CLEC4A, GBA1, MT-ND6, SYNE1, MAPT, CDK5RAP2, ZFPM2, DISC1, CPLX3, DCHS1, GLRB, MACIR, PGGHG, DDA1, S100A13, FHDC1, DRG1, SLC5A5, ATP5F1B, HUWE1, RAB11A, PTK2, OLIG3, IL1A, OR2A4, HTT, CXCR4, CSNK1E, HNRNPU, MFGE8, CDK3, FAM3D, TRIB3, GATA4, TPPP3, IKZF3, ITGB1, CPNE6, RNF126, NBN, GRN, SLC8A1, HOXB4, TRH, HTR2A, ISL1, ATR, CHMP5, FECH, MRM2, RTN4RL2, LTF, PPT1, WNT11, DDX60L, ALDH3A2, CSNK1D, CD1D, GRIA1, RLBP1, TRAP1, HSP90AB1, GAPDH, SOD3, HSPA1A, INPP5E, INSIG1, RPL29, LGALS1, HSD17B3, PHF24, EGR2, REM1, MSL3, IMPG1, PYCARD, CYP2W1, CD79A, GNPAT, WASL, GLRX, CBR1, ARMC8, WNT5A, MNAT1, TBK1, CLVS2, ERI2, CRYGS, SLC9B1, IQCB1, PIK3R1, HSPD1, MPHOSPH8, ATP2B3, PIERCE1, NOTCH1, SLC17A6, CEP170, FOSL2, PRKCD, BHLHE22, POF1B, CCNA1, CACNB4, HAND2, CCDC134, GMIP, GOLPH3, IRAK1, CARD11, INTU, LLGL1, RHOU, STOX1, COL1A2, SIRT1, BTN2A2, OR13F1, TWF1, ZW10, NKX6-1, FBXW7, CBX3, MVP, CMPK1, WBP2NL, CHRNA4, PRKACG, IGF1, ROMO1, PI16, IDO2, RBBP7, CD5L, RBM15, ZDHHC14, EIF2B2, NCOA1, DRC2, CDK5RAP3, CCL20, MAPK13, UBB, HOXD3, PIN1, UNC13D, EMD, PDE12, SPAM1, GPC3, CARMIL2, SCTR, ARHGAP44, GBP5, CRK, CXCL5, FCHO1, LAMP1, TNFSF8, EGFLAM, ALDH3B1, IGFBP4, CD70, CABP2, SLC30A1, LIMCH1, CCT6B, TBX6, SLC5A1, DRC8, PTEN, RPS6KA5, CANT1, CCT5, CERK, PML, STK3, CAV1, HAUS2, BORA, JAK2, RPS6KA1, CFTR, CRB2, PDK1, CTTNBP2, USP5, NDUFB6, SOX7, TLR7, PGK1, BDNF, STXBP1, BTG2, TMEM190, BCL2L11, SLC25A6, CDC42, YOD1, PRKCB, TPBG, CLEC12B, LHX1, ATP13A2, YTHDF1, HMGB1, GPR107, SFRP4, HOPX, TAFA2, RGCC, NDEL1, TREX1, MRPL38, SLC17A2, PNLIPRP2, PIP5K1C, PLA2G3, CLCA1, RPS2, IL11, NSUN2, CDK1, NCKAP1L, CASC3, KLF7, AMPD3, PLXND1, NUDCD2, CCDC88A, TRRAP, PLA2R1, IGF2R, TNFRSF14, PICALM, SAR1B, IDH2, FEZF2, CD4, ESPNL, MKKS, HMCN1, SLC30A8, NLRC3, PTTG1IP, SI, TNF, CHRNB4, CHMP3, MEIS1, SLC25A33, CDKN1B, LARP1B, MAOB

Column: peerj-13-20467-s006.xlsx-c5_go_v2023_2_Hs_symbols-Unnamed_119
Genes (1310): CBFA2T3, VTI1B, SEMA3C, PRKCI, NPC2, CCDC47, SGMS1, VEGFA, BEND6, SMG6, ERI3, GORASP1, CPEB3, EIF4A3, SLITRK6, TAMM41, VCP, THAP7, ATP6V0E1, FOXA2, NT5C, NDC1, TRIM71, HCLS1, NIM1K, WDR54, EIF3G, SCARB2, GPHN, SGK1, MCU, FFAR4, TGFA, SIRT2, SNCA, POC1A, IFNA2, PRF1, BLK, C5AR1, GEN1, PPP2R1A, SLC11A2, MAPK7, CDK7, OPN4, ENDOV, PTEN, SCN5A, LATS1, KHDRBS1, FTCDNL1, CLSTN2, MT3, CDK5, SYCP1, SCG2, HYAL2, HMCN2, LGR5, BBS2, RNF41, BSCL2, CHRM1, RERG, HCK, HRC, WDR45B, CAPN5, WNT11, IRX3, RBP2, SOCS5, MOGAT1, AUTS2, LARP1B, MYD88, RAB37, SERPING1, BAZ1A, TFAM, FEN1, CLDN7, FOXF1, DHFR2, CTSS, HAUS3, HSD17B6, PTH, MPPE1, CIB1, TAL1, SMYD1, ZWINT, FER, RSPH6A, PTPN2, TGFB1I1, DLST, CLEC4G, ARHGAP1, LHB, SLC26A4, EFCAB9, RGCC, BRAP, SIDT2, MYOD1, STK4, MAGEF1, GNB5, CLCF1, SAG, GAPDHS, CCDC88A, NOS3, SLC25A4, RBM15, GALP, HPGDS, JUN, FGG, MCOLN3, TRIM33, CD46, SSH2, GSTP1, NFYC, POLR1B, NEMF, GPN3, YES1, YY1, DSCAM, ERCC2, COL6A1, METTL14, ALDH3B2, HYAL3, ERBB4, ARFIP1, FBXL5, GLI3, FRMD5, JAK2, BTRC, GABARAP, AGPS, PHIP, NF1, SHMT2, PIK3R2, UGDH, CORO2B, DDR1, CDH23, POU3F3, JPH2, MRPS2, ORAI1, RPS3, F13B, SLC25A36, GNA15, OOEP, ATP2A2, TIMELESS, CSNK2A1, IL1A, CAMSAP2, F2, ENPP2, EPHA2, EIPR1, DERA, CXCL2, TRAPPC12, OGDH, GAS6, USP37, PPARGC1A, HACD3, PDX1, ZDHHC14, EHMT2, CFI, LIF, CMTM6, COX10, GRB2, CACNG6, PGK2, GNB1, DCHS1, SULT2A1, CFAP44, COA3, PPP1R35, SMPD1, CHEK2, CEMIP2, H2BC7, CDH22, MPC2, TNNI1, KCNC1, GNB2, IFNA5, CBR4, STK25, BIRC6, ZFPM1, SLC4A10, GBA1, INSIG2, ATRIP, IL10, HESX1, CPLX1, SRC, CFHR4, HTT, CA7, SETD2, RYK, TDRD9, JAK1, SUFU, NCEH1, MYO1B, ZNFX1, HTR3B, PIEZO1, PALLD, BHLHE23, IFNK, LRRC26, PCSK5, ZNF304, FIBP, TBCC, LARP4, METTL21A, STXBP1, BMPR1A, COBL, CLCN6, RNF180, NTMT2, PGBD5, RPL3, TMF1, PTPRS, SH2D1A, RPS15, LACRT, BCL6, CCT8, AVPR1A, RND2, KLF10, FBXL19, PLTP, CRPPA, PTCHD3, GPAA1, FGB, PELI1, SLC5A8, KRTAP6-2, DAB2, C9orf72, PDXP, NOTCH1, TNFSF11, LIAT1, SMAD2, SLC4A9, STAT1, TGFBR2, CHMP4C, PDZK1, CDC42EP2, IL1B, GPX1, GRK7, PANK2, DAPK3, RACGAP1, SMG1, GPRC5C, RBBP8, RAB5C, ASPN, MT-ND3, BNIP3, GDNF, MTA2, CCSAP, PRG3, HES5, PPP2CB, RBX1, FAS, EPB41L2, SLC25A31, MT-ND6, PTPRJ, NACC1, DDB1, SEMA3E, TTC1, DEFB109B, CADM4, DDX3X, SMYD3, RPS6KA3, CLDN17, ORC4, EEF1A2, RXYLT1, TARBP2, RBFOX1, ARRB1, CBLN4, GPR4, NUF2, INO80E, SINHCAF, CPNE7, PTGS2, WNT2, PDCD10, IL33, PHAX, HELLS, FAIM2, CD226, CTNNBL1, NSUN3, LY6E, CYRIB, RNF186, DNAH1, ATP1A2, CARD10, CASP3, OR9G4, IL4I1, ERO1A, CD1E, PDK1, NPR2, GATA3, CPA1, CD86, ELK1, HAL, MICAL1, SMAD7, MT1H, PIP5K1C, COL4A1, FXR1, CHMP6, KCTD10, GCLM, ODAM, PAFAH1B1, MSX1, RNF10, REM1, RTN2, CARD14, CASP10, TPH1, TOP2B, PIK3CB, TRPM1, HDAC1, DNAH2, TFAP2A, CD2, NDFIP1, IFNL1, MAPK1, OVGP1, KIF5C, CAMSAP1, XAF1, MRGBP, GTPBP4, LCP1, SLC8A2, FOXC2, DLGAP1, DEFB124, BEX4, PIK3R1, CARMIL3, RPL4, LPCAT3, TRADD, RDH8, TMEM91, RBM15B, HRAS, LUM, CELA1, CHN1, CARD18, EDEM2, MMP2, TMEM163, DAAM2, CDK2, LEF1, DPF1, GKN2, ADCY9, PCK1, PIK3CG, RASGRP1, PIP5KL1, MBD3L1, GCK, CYFIP2, F2R, CBFB, WT1, ITGA10, DAGLA, LEFTY1, EEF2, MOV10, CCL8, CDK5RAP3, CCDC69, OAZ2, NIN, ZMYND10, STK3, ERCC1, RNF34, ORC1, NEDD9, MTF2, ARHGEF19, ITGB1BP1, CLEC4E, PLAUR, SHH, TSC22D3, TFEB, ITPR1, NOTCH2NLB, SORCS1, SLC1A6, PSME1, EPS8L3, BMP4, TRIM21, HLA-DRB1, SNF8, GRAMD1C, CRKL, OR1A1, BAAT, SHB, MTLN, SLPI, ROBO2, CCNA2, MBOAT2, CEP135, THBD, TACR1, COPS7B, GP2, MPHOSPH9, GOLGA7, NEURL3, CERKL, LGALS3, FMO1, MTA1, MYH10, ARL14, OSBPL2, MFSD8, TSKU, CPXM1, CAMK1D, TNFSF13B, BCAP31, CHRND, NOS1, TPRG1L, ATP6V1C1, F2RL3, SLITRK3, MMP16, NR2F2, BIRC2, NMBR, CNOT6L, LPXN, APEX2, LRRK2, CSNK2A2, ATP6V0D1, UQCR10, CCR1, CHRM5, SHC1, VASP, BID, MTOR, UTRN, OR13G1, TNFSF14, PLK1, CLDN19, SIX4, TFF1, DDR2, HNRNPD, SMAD4, CLIP4, CXADR, USPL1, RPUSD3, ATP6V0A4, DMP1, XRCC2, PTPN9, KCNJ14, CEP170B, DUSP5, ZW10, ITGAM, RAPGEF3, MDK, SRP14, DNM1, MASTL, SYT7, TEKT3, FZD7, MESD, USP22, COL18A1, BPI, GPS1, DCTN1, MRM3, CTSG, TPPP, BAIAP2L2, RAB14, TAF7, PPP1R12A, CABP4, TBXT, NCOA2, CASZ1, INTU, ELANE, DTNBP1, HOXB5, STING1, EZH1, SERPINB5, LPL, CDKN1C, SPC25, TOE1, WNT3A, HTR2A, IREB2, CLDN23, IGBP1, FGA, IL1R1, MRE11, SGK3, GRIA2, GYS1, MGST3, COL4A6, THRAP3, KRTAP16-1, LYN, STXBP3, LAMTOR1, DPF2, CLCN7, FAM107A, ALDH4A1, ATP2B2, ARHGEF1, MGAT3, NDE1, SOX17, CFTR, KIF13A, HNRNPH1, CABYR, SUPT5H, MAT1A, EFCAB7, CXCR4, SLC9A1, GOLPH3L, RHOA, IL2RG, PARP1, HAO1, MAP2K3, DUSP2, CTHRC1, UBE2N, GPLD1, SGSM2, SELENOK, ZBTB7A, KIF12, CD14, CREB1, ATP6V1B1, PNKP, FYN, SEMA4G, CHPF, RBM5, ITGA2, RUFY3, PGAP2, RUVBL2, LRRC17, KLHL22, MRAP, SMAD5, IDH3A, EIF3B, PIEZO2, ATXN3, RNF207, ZNF675, CENPF, IKBKB, LPGAT1, EZH2, CYP39A1, NFU1, CXCR1, INHBA, CFHR2, ARPC2, UBE2C, ARRDC4, DPEP1, XRCC3, USP1, ATP5IF1, ZDHHC9, HMGB1, CHP2, PRKDC, CBX4, SRCIN1, LMO1, DOK3, EYA1, P2RX4, DLG1, SSB, TNNI3, TAF11L4, LTF, FOXP3, LDLR, SMARCB1, WNT5A, TOMM40L, MTCL1, CLCN3, CD74, FGFR2, PRDX2, E2F1, FZD3, INPP5J, BMI1, PDK2, CDH10, GCLC, DMRTC2, TNFRSF21, MAP3K12, MTMR4, CARTPT, HUS1B, PLAAT3, SLC5A5, LCA5, SEH1L, CARD8, FUT8, TGFB2, SLC1A7, SPARC, CALM3, DSCAML1, CCL3, WNT3, GABRG1, BNIP2, JAK3, CCT6A, HIP1R, HNRNPA0, PUS7, GLRX3, MED1, DUT, ZC3H12A, CD33, EPB41L5, PDPN, POLE3, ATF6B, NOD2, CXCL8, FIRRM, PTPRC, BRCA1, RPGRIP1, TAOK2, FERMT3, SLIRP, CTLA4, PLK2, SPINK1, LRP5, RPS7, PRPS1L1, ATP13A3, DHFR, CEP57, RXRA, ASXL2, MICB, PTGR2, CHRNA7, CYBB, CAND1, GREB1L, HJURP, MRPL39, MAPKAPK5, HNF1B, HES1, NTRK1, CAMP, SHFL, CYB5R4, MYO1D, SMAD1, PLA2G6, NDUFA8, CD79B, STAC, MED20, TSHB, TUSC3, ARRB2, IMPG2, STMP1, IRS1, KCNQ3, RGS7, ASCC3, GABBR2, XCL1, NOTCH3, ARHGAP45, PITX2, APOBEC2, TRNT1, RAB11FIP5, GOLGA2, UGT1A8, CBS, CCR7, SKI, ESR2, PAGE4, MED23, RASA1, KMT2E, LSM11, NUP155, ATRX, SHANK1, IL27RA, FCGR1A, BANK1, BST1, MFGE8, RAB3IL1, SLC5A1, ENTR1, FGF10, LRP2, TGFB1, CD4, SLC25A3, CXCL6, CUL3, CUX2, ZFX, BRIP1, RAD54L, LIMS1, MALRD1, PIDD1, NEK7, SLC1A1, PICK1, SMAD3, PDE4D, ATP13A2, ENO1, CPLX4, CHCHD2, HPN, CMPK2, TBXA2R, DFFB, RC3H1, PUM2, CDK10, GRN, USP50, LETM1, ATP6V0A1, KITLG, CYTH3, SNAP25, KLHL1, HGS, NEUROG2, GSDMA, CDK5RAP2, CBL, CDKL3, GOLIM4, CBLB, SUCNR1, IL5, MYLK2, WDR5B, GLP1R, COX5B, ORM2, NOP10, TTBK1, FMN1, SNTA1, ILDR2, TWSG1, IL12A, USP47, NDUFC1, OLFM2, BMPR2, TIRAP, CSF2, CHMP1B, RAB23, MPO, CDC73, EDNRB, NDUFB7, PCM1, INPPL1, DKKL1, CACNA1E, CIART, MAD2L1, TMC2, MYB, PHLDA2, PSMG1, SLC2A8, DMAP1, TSPY1, PJA2, IRAK4, FHL1, SLC3A2, PIK3R4, BECN1, RRAGA, RSF1, PGAM5, FFAR3, TRIB1, RAPGEF1, NUAK1, NOX3, MAPT, PRKCB, HSD17B3, MCTP2, SLC38A8, BAX, RAB11A, HSPA1B, DAZ1, INPP1, KRAS, GRHL2, CTSL, SVIL, SLC38A2, KIF27, MME, KDM5D, NLGN2, APOC2, TBCD, CTF1, XCL2, TAMALIN, KCND1, MAPK14, BCLAF1, ITGB1, MOSMO, ORAI2, ATP2B4, EPO, MGP, DYRK3, PCSK6, MYPN, ST18, CCDC66, SEMA5A, PLA2G2D, BCL2L2, PKP4, CD36, IRAK2, GFI1, HSPA8, BIN1, PRKAR1B, FURIN, CCL2, MAP2K6, PTGS1, GNAS, SUMO1, COL3A1, LOXL3, IDO1, SMOC2, CLINT1, COL1A1, TRAF2, GBA2, CSK, EIF2B3, CRY1, KCNH2, DGAT1, ITPR3, CYP2C19, PTPMT1, DNMT3A, PWWP2A, IKBKE, PRKAA1, PNPLA4, BGN, PACRG, ARFGEF2, IFI16, NUS1, CYFIP1, DLL1, TRIM46, SLC17A7, VHL, IGF2R, OR1L8, MTR, CDK6, GATA1, SLC4A11, MYO7B, HGF, FBXL20, CPT1A, ATRN, HSPH1, PLA2G3, CMTM3, NOX1, KPNB1, EDEM3, PIM3, DKC1, FLOT2, THBS4, FOXC1, TNNT1, GPR27, CAVIN1, LAMTOR5, VCAM1, RFFL, CRYBA4, ATP6V1E1, DDX54, SOCS2, SLC12A4, TUT7, POU5F1, SSNA1, PDE4DIP, ATP1B2, ZDHHC15, CHD7, COL14A1, DNASE1L1, LPAR2, PPP2R3C, FBLL1, DAPL1, SLC16A1, CETN1, DRD2, SCN8A, PRELID1, RRP8, PLOD3, FCN1, ATXN1L, MTIF3, ZMYND8, TNFSF18, NDUFS7, DHRS7C, EVL, KCNJ8, GFI1B, L1CAM, BUB1, HIP1, TICAM1, FIGLA, MYZAP, ZNF598, IRGM, SLC26A1, CHRM3, GUK1, SKAP1, BRCA2, TEC, ESR1, OPRD1, SDK1, PGLYRP2, C12orf57, SHANK3, HLA-A, PTK2B, KCNJ3, CDCA5, TACC1, SPHK1, EPAS1, WNT7A, TNFSF4, TBX21, DLG5, FOSL2, GSC, FBXW8, TRAPPC6A, CAV1, MAP1LC3B2, PPIB, KPNA4, CNTROB, WNK1, H3-3A, EDNRA, MPC1L, TAF10, IFNA7, RAC2, DYSF, PRKCE, CCT8L2, CCDC24, KCNIP4, DNAJC3, VILL, PDCD2, CLEC4C, HSF1, WNT10B, SLIT1, CDH19, TRA2B, SRXN1, PNPLA1, NOS2, CCL21, TRIM6, ENDOG, NCAN, PLPP1, KCNJ2, DTL, QRSL1, HUWE1, IRF6, CENPX, CD247, PHF20L1, EGR3, RBMY1D, CDC45, MEF2A, H2BC14, CCNB1IP1, NCAPD3, OR2AJ1, G0S2, FLCN, EGLN1, METAP2, UPF3B, CHRNA5, PRKG1, ATP10A, SLC32A1, IL23R, RPLP1, RHOG, PI4K2A, ROMO1, TOX, KCNAB1, TNF, NT5C3B, ID2, LOC102724560, HLA-DQA2, NANS, BICC1, GPI, GLMN, RPA4, B4GALNT1, APOA2, ID3, HOXA13, DYNC2LI1, TOP2A, TNFRSF14, ANG, SFTPB, IGF2, CCKBR, PTGES3, ITCH, BTNL2, NUPR1, SLC6A8, XPC, SH3PXD2A, B2M, CHRNA6, SNRPB2, NOTCH2, FYB2, SLC17A3, USP14, TH, SIAH1, ADIPOR1, CAP1, CCDC39, FIMP1, MMP12, THY1, CDH13, LPAR1, GAL, CDKL2, HLA-DQA1, B4GALT1, MMP13, COL7A1, TBX18, WDPCP, IMPACT, CCDC88C, GALNT4, CTRL, CCT7, BPIFA2, JUP, SPATA46, ZWILCH, SNX7, SLAMF7, KCTD1, PNP, PIAS1, GATA4, ESAM, EDN1, MYH13, CD40LG, REV3L, VDAC2, TPR, PHF23, PCDHB16, HTR2B, BAG4, RPS19, PRTN3, PDCD6IP, MYOM2, ELAVL4, FGR, IL6R, CDC25B, PINK1, IGF2BP1, CBX1, NLGN3, CNTNAP1, PAK2, DCN, NECTIN3, DUSP22, CENPC, CACNG2, PPIF, STAT3, PROX1, MS4A1, SLC4A4, DTX1, LLGL2, UQCRC2, DBN1, MAS1, SLC6A15, MCM2, APOBEC3F, PRDX5, WAPL, SEC16B, SREBF2, PPARA, GPR155, BIN3, SNAPIN, HSPA9, BCL7C, SOX9, MARK1, LRP1, TLR2, CD300A, INPP5F, FUT4, FRG1, PKD2, EME1, EGF, LMX1A, RHOV, SESN3, IL34, ATF3, TYMS, EARS2, WNT1, GIGYF2, CACNG7, CEP41, PPM1A, ITPKA, GGA3, EIF2B4, POT1, HEYL

Column: peerj-13-20467-s006.xlsx-c5_go_v2023_2_Hs_symbols-Unnamed_120
Genes (1289): INCA1, TNNT2, CARD9, MEIG1, SLC17A8, ELAVL4, PLEKHG6, CASR, PIN1, BOC, RNF34, LARP7, IRS2, IKBKB, CPA2, PPARD, ARHGEF10, SLC20A1, IL1B, GNB2, CD46, CHODL, ELAC1, FHL2, FUZ, ITGA2, CLCN2, CER1, BIRC2, NEU1, KRTAP6-3, THBS1, GDF2, MSH2, CRYZL2P-SEC16B, PDK3, MRAP2, CFDP1, NOD1, GPR161, IRAK3, CAPG, PTK7, CRY2, ITGA8, RPS6KB1, CCHCR1, SMYD3, MGST1, FLYWCH1, TOLLIP, HIF1A, STAR, ERCC3, XIAP, DNAH10, FOXF2, CDK1, GRIA3, KMT5A, WAPL, SOX9, TPRG1L, COPS8, IKBKE, ZNF488, CCNF, CDKN2A, NEURL4, INSM1, PRM1, GPR15, SLC2A9, VDR, MOGAT2, SLIT2, SLC66A2, MECP2, P2RX3, UGT1A1, AIG1, TCF21, TSPAN12, MYOZ1, CPNE8, LTF, TNFSF9, PCK2, TMEM175, ATP6V0A2, NEUROG1, DTX1, CXCR2, NUP107, TASL, GOLPH3, P2RY12, ATP6V0D1, PDCD5, DCTN3, MDM2, CTSV, CDK5RAP3, LCA5L, CIRBP, FOXE1, LURAP1, SLC4A11, DNAJB11, PYGO1, FMN2, LRRK2, KCTD13, CTNNA1, PLA2G7, ZBTB16, SLC25A5, FZD4, HIKESHI, ENPP7, APOC3, SRI, SPESP1, EVL, SP140, LGR4, POLE4, REL, SIN3A, TFPI, XRCC1, PI4K2B, L1CAM, CST1, CD28, UBE2V2, XIRP1, CDC25C, EIF3D, LPAR3, SIRT7, BBS1, RAB3D, CDCA2, SORL1, MTRR, PRDM14, MFRP, CBLB, SLC9A2, PABIR1, MAJIN, MAPK3, RAB3IP, HECW1, IVNS1ABP, CCL3L1, DNAJB1, GABRG2, DCUN1D3, EPB42, GATA1, CCDC68, CLIC2, CASQ1, BLTP1, CENPE, KRT18, SLC1A7, GARRE1, RHOJ, OR2AK2, SLC4A5, NLGN3, CFAP20, PDXP, OLIG2, B4GALNT2, ORC5, MYO3A, COLEC12, APOBEC3G, IFT172, CTC1, PRKAA2, CLEC7A, RAB17, ALDH8A1, BCS1L, NPHS1, CCNB1, H2BC15, CDKN1B, SREBF1, IL17A, IL23A, RACK1, RTEL1, RYR1, CTSS, GPR83, SIX1, BCL7A, GREM1, GPX4, ASS1, TACC2, FASLG, ATXN3, HTR1B, GPR137B, PRMT2, HSD17B6, DNAJA3, MACROH2A1, SYNCRIP, STXBP5, PTPRC, RXRB, LEP, RALA, ATP6V1E2, SIGIRR, HOXB6, RAD17, EIF4A2, CPXM2, CYBA, RC3H2, CLDN7, JUP, FZD1, MAP1LC3C, LYAR, PTGR3, ZFPM1, MYOCD, RIPOR1, ENPP6, HDAC1, WNT2B, GALNT5, EPB41L5, MOAP1, PTPRJ, CHP1, GPR155, KCNIP2, PGLYRP3, HSPB1, RBM15B, WNT7B, DENND1B, CHMP4C, SPINT1, MNS1, NR4A3, CHMP7, OSBP, PLEC, C1orf146, GCLM, GPRC5D, ITGA11, SMARCC1, SFN, TNF, ISL1, NAXE, SDCBP, PPP2R1B, CCR9, DLL3, SEMA5B, XRCC3, TSEN2, CYP2C8, BCR, SLC38A9, ICOS, PHOX2B, WASHC2C, DLL4, TICRR, RAN, KDM6B, YBEY, TBX3, NDST1, VIPAS39, CATSPER1, HGF, SPAG11A, HDAC2, STXBP4, PRELID2, DLG1, CPT1B, TGFBR1, STK4, BUB1, PDCL3, STK31, CD200, F2RL1, BBS4, AURKA, OGFOD1, ECHS1, SUFU, CACUL1, OOEP, NPR3, ELF3, RPUSD4, BAZ2A, EEF2K, RUVBL1, CD4, GOSR1, LMNA, RHOC, MCL1, ZRANB3, GOT1, TMEM132A, C5AR2, CYP19A1, NCAPG, TIMP2, GJC2, F2, CELA2A, ENY2, TIFA, DHODH, GHRH, LAMTOR1, CNP, HSD17B10, CCL24, CCDC88B, PRDX6, DDR2, CD24, PRKD1, POM121C, KCNJ15, SLC2A13, CARD16, BRD2, OR1A2, TSPOAP1, BECN1, CHCHD3, CFHR5, CHRNA9, DDX6, CDK7, P2RX4, EDC3, PRDM16, ARHGEF6, IL12B, CCL19, RPH3A, NDUFC2, SLC5A10, CDKL5, ATP2B3, RECQL, PIH1D1, HNRNPU, HLA-DQB1, TCAF1, DAB2IP, NDEL1, EFNA1, SFRP2, LIMK2, RNF213, TIRAP, STXBP6, HEXIM1, AURKB, INTS3, PRSS37, SELPLG, SMO, CCR7, CDC5L, CBS, CENPH, HIP1R, PNPLA2, COL2A1, DMAC2L, GPR158, PREX1, IFNB1, DDR1, FXR1, CEP295, ATP2A3, GAL, NPAS2, MSX1, CHKA, ATP6V0D2, NRP1, DTX2, GRHL3, CALCA, PPP2CA, TLN1, ATP6AP1, S100A12, TAF5L, PMVK, F3, FOXO4, JAK2, SLC6A1, HSPA8, ASXL3, RETSAT, SH2D1B, GPR27, PCIF1, MRE11, PARD3, TRPT1, CX3CL1, MAD2L1BP, SIRT6, TNFRSF4, SLC16A10, ATP7A, SALL4, SYT8, MPP2, TNIK, MAPK8IP1, PLK2, CD80, MTA3, COMT, TAF1B, TMEM237, MRPS7, MBOAT4, TNNI3, ATF4, NDUFS8, FKBP1B, BACE1, SIRT3, CPLX2, STX17, ISG20, PTPN6, OTX2, FOLR1, TRIM16, RCC1, TENT2, GBE1, FABP5, FRY, MRPL4, BRPF1, SARM1, ELAPOR1, DDIT3, NALF1, BMPR2, MSX2, PARD6A, NOTCH4, DEFB110, DLGAP2, GBA2, MCIDAS, CLIC3, PFN1, KNDC1, DPP4, SYCP3, SOCS3, COTL1, MBTPS1, LRRC7, IHO1, TPPP2, DND1, RAB11FIP2, RNF187, SLA, HAO2, CYP4F11, ATRX, CACNA1F, PRKDC, PGF, NPM1, CACNG7, UPF1, GBX2, NTSR1, TLCD3B, DMAP1, NR2F2, SLC22A1, EDN2, WWTR1, CERT1, KPNA1, VEGFB, AXDND1, GPR84, NT5DC1, SLC10A7, RBP3, TREM2, GPR137, NF2, CLCNKA, CARTPT, BUB1B, CDKL3, RPS15A, CACNG3, GPATCH3, BAK1, GM2A, FARP1, CADM1, MMRN1, KIF1A, DMTF1, GTF2I, IDH3B, CHGA, PIAS1, MIA, EXOSC2, CABP5, IFNL1, SLC30A1, HTR2B, SLC8A3, SMAD7, RPS6KA2, GGT7, CPS1, SEMA3D, HSF1, GOLGA2, LRTM1, POLA1, STIL, LTBP3, RARS1, RNF6, MTM1, ZNF830, MID2, HLA-B, ZP3, CASP3, GHRL, CD160, KIF13A, CDH2, WNT3A, PMEPA1, NCBP1, GPER1, DRD4, PRKAR2A, KAT2B, RCSD1, RGS2, ATP6V1C2, PPT1, SLA2, SUMO1, H2BC8, CLEC4D, PRICKLE1, KALRN, ARFIP2, CBFB, PTGS2, HTR7, CSNK1A1, TUBB4B, FOXC2, HMGB2, BTNL3, WRAP53, COL5A1, ARHGAP5, KCNAB2, SHANK3, DDRGK1, BABAM2, FXR2, FGFR2, EIF2B5, SEMA5A, VPS28, RASSF2, SMAP1, PRKAR1B, ATP5MC1, DAAM2, RNF19A, CLEC6A, CHRNA7, ARL17B, HNRNPAB, DRD1, HDAC6, DEFA1, CLDN4, MTPN, HTRA2, CSF3, GIGYF2, MAPT, CLN3, CPT1A, FTHL17, PDPK1, EME2, CRYM, YIPF4, INPP5K, MAP1LC3A, MYSM1, ECE2, DVL1, TGFB2, PPARA, BLM, NCDN, BNIP3L, NFAM1, H3-3A, NOP14, SCYL1, SIDT1, CENATAC, SLC17A4, DBNL, TBC1D8B, DHX15, EDEM3, ARHGAP44, NFKB2, CCL22, TICAM1, BTG2, COL15A1, CXCL8, EIF2B4, CPLANE1, POMC, CTSG, CFTR, GSDMB, TNFRSF13B, ESRP2, PIRT, FBXL2, ADH4, GNAI1, TBCD, SNF8, CTNNB1, CNPY4, CYRIB, HERPUD1, DUSP10, CSF1R, CD68, ASPA, SLC4A2, PNP, BRMS1, NEK10, BAIAP2, MYH15, CCDC92, PPP3CA, QRICH1, CBX2, PNPLA5, TIPIN, FBXL6, ENKUR, UBXN1, PLAA, CAVIN4, PPIF, UQCRFS1, NDUFB8, CBX5, GSN, INHBB, DZIP1L, OR1M1, NOTCH1, ZDHHC15, TP63, CCDC39, MICAL3, SIRT1, SLC22A13, CXCL3, TULP3, DAPK3, RTL10, CRACD, NOTCH2NLC, COX6A1, HUS1, UQCR11, WAS, KBTBD6, CEP162, UMPS, MB, HLA-DQA2, ATP10D, TRAPPC6B, CACNA1C, PIKFYVE, SLC43A1, BAD, MAP2K5, SH3BP4, PID1, DUSP3, DNASE1L2, RPGRIP1L, THOC1, DNAAF4, SLC25A4, PNPLA6, ELANE, NSUN4, CDK9, FTCD, TFF2, SUPT6H, CBARP, HAUS4, FPR1, NETO1, PRKCZ, MYCL, APOA4, RBM47, ZFYVE1, GNB5, METTL21C, SCN9A, FAT2, CCDC78, FUT5, NR4A2, MAD1L1, COL27A1, PIAS4, PIK3R2, PTPRG, PLEK, RAG2, MED24, FYN, PLG, RABEP1, SOX4, CCDC40, USP15, KDM6A, CHRNE, SRPX2, RGMA, PIERCE1, MYO1E, ADIPOR2, MTMR6, SLC9A1, LONP2, CCDC85A, TEX101, RAB13, MEF2C, METTL16, LAMTOR2, BPIFA3, THBD, PRKCG, IFT20, AXL, TERT, CYP11A1, CCT8, COPS5, GREB1L, SESN1, FERMT2, CAMSAP2, DUOX1, MLH1, LPIN1, FCN2, LRRC32, NHP2, ITGB3, CLSTN3, PBK, ARPC3, OR9I1, GSX2, LRRC38, TRPM4, ITPRIP, NNAT, FBP1, TAF11L6, PIWIL1, NPPA, CD38, BMP2, SLPI, CTSH, IGF2BP2, HSPA1L, USP28, DGAT1, EXO1, PPFIA2, CDH11, SCN1B, CARD8, CCL1, NLK, ALDH5A1, NACC2, APOBEC3A, PTPN1, PPIG, JAGN1, LTA, MSN, GATA3, POLH, PRLR, CFAP47, QRICH2, DNM3, CYP3A4, KCNC2, PRDX3, ASAP3, ATP6V0B, SPDL1, CAMSAP1, PALM, KIF16B, RBM8A, DAZ2, WNK1, IFNW1, ZYX, MTX1, TRAT1, SS18L1, MAP3K7, MTFMT, STUB1, EGF, LATS2, PGAP3, IL33, KCNK1, ZRANB1, CSNK2A2, CREB3L1, CETN2, TLR4, OAZ3, HAVCR2, FGB, MCOLN3, CRYBB1, TBX18, ATP13A3, IL7R, UBE2D1, CDH24, EPPIN, TERB1, DGAT2, ITGB2, DYRK4, OVGP1, GSDMD, PRMT1, DUSP26, NADK, GLIS2, DIAPH1, MT1M, GPD1L, ARFIP1, NR0B2, ATG9A, MCOLN1, GRM6, TRAPPC2, RGS9, SCN11A, SH3RF1, PGM1, BIN2, MT-ND4, OR13H1, CHRM2, SELP, PABPC1, BLK, PLA2R1, CDK5RAP2, BGLAP, EIF3C, LRP1, GABRA1, BRSK2, KIF6, TNFSF8, LEFTY2, SPI1, EFCAB9, ZNF205, RRAGB, TMSB4X, HOPX, FURIN, GIPC1, C3, TGFB1, TNFRSF19, KCTD10, SLC6A17, WDR19, DHFR, NEUROD2, COMMD1, PTBP2, COL8A1, RPSA, TNFSF4, KCNJ3, DYM, IFNG, LGALS9, SNX16, NT5C1A, UGCG, L3MBTL3, CXCL9, EGR1, LHB, MCMDC2, SMAD3, ZIC2, RBPJ, RWDD3, HPX, SORCS2, MIPEP, BLOC1S1, KCND2, SNX4, FGF10, RPL30, LHX2, JPH3, TOP2B, KRTAP17-1, CLMP, EIF6, EZR, LHCGR, KCNQ4, ETS1, PRKCH, UST, BCLAF3, NMT1, PKDCC, TP53BP1, TYROBP, H3-3B, CCR1, DYSF, ATP13A4, ITIH1, CCDC186, POC1B, EZH2, GLI2, HTT, HLA-DRB3, MMP14, FABP1, G3BP1, CASP8, HTR2A, LIMS2, TFRC, CAMSAP3, C1QBP, FMR1, NCOA4, IFNA8, TTC12, VCP, MYH11, BST2, MUSTN1, CD27, PLP2, SPEF1, LARP4B, LAT, DYNC1H1, GNAT1, MMP28, ARRB2, TNFSF18, ATP6V1B2, ZAP70, SERPINB6, SLCO1C1, CTSB, TSPY10, PAK2, KCNJ5, GSK3A, IFNA6, FGF13, HNRNPH2, COL11A1, MT-CO1, DNAAF19, IL2, PTX3, TTR, TRIB2, MBD3L2, GPS2, CLCN3, FOXE3, CANX, GRIN1, APOO, SCARA3, VEGFA, IL6ST, TP53, CAMK1, RPTOR, RAD54L2, TLX2, KCNA5, INPP4A, MAPK14, IL4, NECTIN4, AVIL, BIN1, BRCA1, MUL1, SLC8A1, LOC102724560, LYN, ENTREP1, LHFPL5, CLDN24, MTO1, CTU1, EIF3H, SLC6A3, MCU, ICE1, RAB11B, PKD2L1, C5AR1, PRKAR1A, HSD17B1, PUF60, DYRK1A, SGMS1, NUAK2, PCK1, EPN2, CD33, SLC29A3, BRI3, HACL2, SLC12A5, IL12A, IL6, ANGPT1, PSEN1, FGL2, CIC, CYP27B1, IK, MED21, RDX, ZNF445, STX4, CAPN1, STON1, C1QA, GATA2, MTOR, FXN, CHMP5, OR2A4, WNT7A, CLDN3, GSPT1, FGL1, CHPF2, PRSS3, PRKN, ZNF16, VHL, KMO, PANO1, CHMP2A, CFP, TAOK3, GYS2, SVIP, CD36, DPF2, CYTH4, SLC15A1, PCSK4, HTR3C, HEG1, PDCD6IP, VIM, IFNA2, POU4F1, SMPD2, ERN2, RBMY1E, IER3IP1, MPC2, NANOS1, CRK, ARRDC4, UHMK1, PLA2G4E, PCSK7, PIP5K1A, GPAM, MCRIP1, CDCA8, CDC42EP3, CD44, BRCA2, TMCO1, PPARG, FOXO3, CD47, CCT7, FOXO1, ZWILCH, USP51, ATP1A3, DNAH3, WDR48, PAEP, DCC, COLEC10, ATP6V0E2, CD79A, DOK4, ELK4, DCTPP1, FAM13A, PKP2, RHOB, HHLA2, YEATS2, SEPTIN5, DPF3, USP48, PTH1R, IL1RAPL1, TIA1, COASY, PUSL1, RAPGEF2, CILP, PIK3CD, PKD2, TRIM6, HHEX, PLK3, CYFIP1, SMAD4, SYT1, SNCA, IL27RA, CHRM3, BHLHE40, FGG, SBF2, PSME2, STX5, OR10J5, ICAM1, PRKG1, RSPH9, GPR68, GCG, SLC5A1, MICOS10, MYB, CLCN7, NAGLU, MMP12, WNT11, SULT2B1, LGR6, INPP5J, NR1D1, CDH5, ZDHHC16, INS, RPL41, FBXO45, PAX6, PCOLCE, MED10, WIPI1, NKX6-1, CALHM1, EPHA2, SMG5, SLC5A9, TWSG1, CEP250, RFWD3, WNT4, TOMM5, P2RX1, CCDC62, TRAF6, WNT5A, FCF1, MGAM, TRAPPC9, PPP1R36, EGR4, UGT1A9, SLC26A5, HCCS, PPP1R10, PJVK, NFE2L2, ID4, ENC1, BMP5, RYR2, NDUFA9, SRC
